Paper: PMC12217751
Source: Rummagene, which extracts columns of genes from supplementary tables. Genes are given as human symbols even where the study used another organism, and not in the table's order.

Column: 41419_2025_7778_MOESM6_ESM.pdf-2-Antibody
Genes (6): CCND1, DUSP6, EGR1, ETV4, GAPDH, SPRY2
